Source: Rummagene, which extracts columns of genes from supplementary tables. Genes are given as human symbols even where the study used another organism, and not in the table's order.

Genes (5): GAPDH, PCNA, MMP2, IL6, MMP9
Column: APJCP-26-465.nxml-Table_1-Target_gene

Paper: PMC12118000
